Paper: PMC12354808
Source: Rummagene, which extracts columns of genes from supplementary tables. Genes are given as human symbols even where the study used another organism, and not in the table's order.

Column: mmc1.xlsx-TF_GE_Array_Format32_Topcongres-Unnamed_1
Genes (31): FLT1, VEGFA, HGF, KRT7, GAPDH, FLCN, EGFR, KDR, MET, RAF1, VHL, FHIT, ARNT, BRAF, CA9, CAV1, SLC2A1, MUC1, MAPK1, PDGFB, MOK, PBRM1, FH, RAC1, NRAS, AKT1, ACTB, KIT, PDGFRB, KRAS, VIM

Column: mmc2.docx-0-Gene_Symbol
Genes (30): HIF1A, PBRM1, KRAS, MME, FLCN, FHIT, KDR, AKT1, CA9, MUC1, CDH1, ARNT, KIT, PDGFB, BRAF, PDGFRB, VEGFA, MET, EGLN3, KANK1, CX3CL1, CAV1, FH, ETS1, HGF, PAK1, VHL, CX3CR1, MOK, CREBBP
